Paper: PMC10745882
Gene lists read by software from the paper's tables and supplementary files (Rummagene). Names were converted to human gene symbols, whatever the organism studied; row order is not kept.

Column: molecules-28-08068.nxml--CYP_Isozyme
Caption: results of CS, MSM, and GCS are presented in Table 1, Table 2, and **Table 3**  Effects of GCS on CYP-specific metabolite formation in human liver microsomes (n = 3)GCS (μM)0.3CYP1A2CYP2A6CYP2B6CYP2C9CYP2C19CYP2D6CYP3A4(M) *CYP3A4(T) *
Genes (6): CYP1A2, CYP2A6, CYP2B6, CYP2C19, CYP2C9, CYP2D6
